Paper: PMC4488580 (part 2 of 2)
Source: Rummagene, which extracts columns of genes from supplementary tables. Genes are given as human symbols even where the study used another organism, and not in the table's order.

Column: pgen.1005325.s004.xlsx-Response_Group_Gene_Lists-Response_group_hours_post_implantation_cluster_labels
Genes (334): FAM219B, SGSM2, TNFRSF25, KIAA0232, CDKN2D, INPP5E, KLHDC4, HLA-B, PLCD4, RBM5, CLHC1, NAPRT, ZNF84, RGS2, SIPA1L2, SRSF5, FKBP1B, TPR, CLU, SCML1, MDGA1, CPT1B, OTUD3, ECE1, POU2F2, RDH5, IFFO1, KCNE4, HNRNPDL, MMP19, SFXN5, ASGR1, NASP, KHNYN, PCNT, TTC17, NRBP2, TMEM273, TCTN1, CENPT, P3H4, ACYP1, EHBP1L1, NSUN5, EFHC1, PCMTD2, CEP95, DGCR8, MME, CHTF18, SREK1, CAPN10, MFAP4, CLASRP, MMP7, SULT1A2, SETD6, TAF1C, KHDC4, MAP4K4, ILK, PRRT2, BMP1, IGDCC4, SENP3, CHKB, CCDC14, ANKRD49, RSRP1, C1R, AKAP17A, CENATAC, ANKRD10, FAM133B, DUSP6, ABCA5, ZNF276, ZC3H13, SPAG8, TPM2, PUS1, SS18L1, FAM156A, RIPOR3, RASSF1, SAPCD1, XRCC2, ATRN, ZNF493, DNMT1, MACF1, ZNF207, PRKAB2, SMPD1, TPP1, AMY1C, BTG3, DDX3Y, GNRH1, WASHC1, PAXBP1, SAMD4A, NDUFA1, COL13A1, DDX5, NPFF, CUZD1, KCTD4, LIG1, KIF7, ADCY6, IP6K2, LEAP2, HES1, C1orf216, SNED1, RESF1, HBEGF, KPTN, C1RL, CDH13, DDR1, IGLL1, SIAE, SIRAL2, APLP2, NKTR, BIRC2, UCP3, MLXIP, NISCH, FNBP4, REC8, CLN8, CPNE2, C5orf15, PAPLN, PLGLB1, RPL22L1, KRTCAP3, AGPAT5, AKAP9, ZNF397, RBFOX2, RPL7L1, TSEN54, ABI3BP, SEMA5A, KIFC2, HDAC10, AGAP4, CCDC80, MREG, NLRC5, PABPC1L, PI4KA, CATSPERQ, ZNF783, ATG16L2, TMEM44, GGT7, CCNL2, ZNF700, LTBP2, ZCCHC10, TTYH3, SLTM, ALAD, CAPRIN2, ITGB1BP2, UGGT2, MC1R, CTSK, MNMIP1, ZNF638, ZNF512B, TRIM52, FANCA, WFIKKN2, ZC3H7A, KLHL17, TSNAXIP1, ARL4C, MYO19, SPRYD4, KATNIP, RAI14, SLC22A23, LRRC14, TTLL3, ZNF266, CRELD1, MED18, TMEM80, ARHGEF25, NBPF15, AVIL, ZNF404, PDPN, CDK5RAP3, WDR90, MAN1B1, PSAP, KNTC1, MEGF8, STX1A, CEP295, MAT2A, PITPNM1, CYP20A1, LUC7L, MYH3, SPEG, DND1, DYNC2I1, PCF11, SLC25A28, CLN3, ANKRD23, TMEM158, PRP4K, MPRIP, APLN, C2, WFDC6, HFE, CALML4, ODR4, OS9, VMP1, CCDC150, SPAG7, LYST, UBA7, NAIP, PAN2, WDR27, LAMB2, ZNF514, CATSPER2, EGFL8, AP3M2, DCN, SRSF11, HMCN1, TTC21A, PLOD1, MLLT6, NBPF14, COL7A1, LRIG1, PILRB, HSD11B1, ABCC5, CLK4, PLEKHG4, ZNF248, PIF1, CYP27B1, AJAP1, WSB1, NBPF3, LTBP3, STARD9, ULK3, MPP3, COL16A1, KCTD11, C1S, CLK1, RGL2, PPP1R16A, ZNF337, HOOK2, ZNF692, TPBG, PKD2, TSPYL4, HP1BP3, POLG, SH3PXD2A, ZNF875, ZBED1, SPRY4, MAGT1, MICAL1, SLC25A37, ELMO3, MAGEF1, MAP3K14, CPAP, THBS3, PNN, PPFIA4, ALG13, AMT, FKBP10, L3MBTL1, HHIPL2, STX16, ATP8B2, ACAD11, GSTT2, TRIO, CREB5, CCDC146, RBM39, INTS6L, H6PD, MAN2B2, CRYGS, PFKFB4, MICALL2, C6orf141, RECQL4, TIA1, DOCK3, IVNS1ABP, ING5, HSD17B1, CCNL1, NBPF1, RBM6, EMC10, SHTN1, COL27A1, UPF3A, PLD3, PNPLA3, GAS6, CH25H, LRRC39, ERN1, FN1

Column: pgen.1005325.s004.xlsx-Response_Group_Gene_Lists-Unnamed_1
Genes (342): MGAT1, LIPE, GAD1, AGBL5, SQSTM1, IL21R, CYBA, SRGN, AFTPH, PARP14, PRPF40B, ZHX2, CNIH3, POR, SERPINB3, PLEKHF1, PIM2, APOH, STK32A, SNX8, PKN1, SLC22A5, DNAAF19, H4C5, CPEB1, BEX2, ZNF524, COPE, RBKS, ASS1, CDC14B, PPIF, SIGLEC15, CDH4, ALDH6A1, FUOM, TPD52, LURAP1L, CLMN, TMEM38A, HLA-DRA, ANKRD22, CYRIA, ZC3H6, SPP1, UPP1, C6orf136, AK5, PGAP6, HCFC1R1, RNPEPL1, KRT34, ACO1, PARD6A, TRIM2, ATP1A2, SNTB1, PRSS2, SLC38A1, PPARGC1A, NFKBIE, MCF2L, AVPI1, NFKBIZ, BTG1, BTC, GRINA, PRDX2, FBXW4, TMEM71, ACKR3, SYNDIG1, SGCG, GALNT18, FOXC1, ZP3, SMOC1, CXCL14, ABCA3, GPRC5A, ANXA8L1, ITK, ORAI3, RIPK2, RBM42, TMCC3, ADCK2, DNAJB9, PI4K2A, LY6K, CES2, RPS6KA2, CBLB, FADS2, EXOC4, SLC1A4, PHLDA3, PC, GLRX, PGD, DUSP4, YARS1, CCL20, KLF9, NLRP3, NRN1, PNRC1, SLC29A3, CTH, HSPA5, TGIF1, GFPT1, MYOZ2, LRMDA, RPL28, PARD6B, DRAM1, PARM1, ASMTL, BCAS3, NOS1, STARD10, NINJ1, CEBPB, BEST1, RIMS3, VPS11, ATG2A, LINGO2, SDCBP, PWWP2B, MPV17L2, KRT15, CTNS, DRD5, SNRNP48, ZER1, LCP1, HLA-DQB2, LY96, C9orf72, ANG, TRIM5, CYLD, TOR4A, FGF13, RRAD, SDC4, RNF185, PAQR5, TNFAIP3, THBD, DHRS2, CATSPER1, SH2D5, DMBT1, CEBPD, LIN37, OLAH, SBF1, CORO1B, PI3, MIEF2, PDZRN3, DAW1, ATF5, MED16, KYNU, POLRMT, YPEL4, LRRN3, FJX1, HLA-DQB1, SQOR, HERC6, CYB5R2, BMP6, NRG1, BDKRB2, GOT1, HDDC3, FTMT, PCYT2, PDE2A, B3GALT4, RNF10, HAX1, IL1A, CYFIP2, PAX8, BEX5, KLHL24, MAP2K2, MESP1, HS1BP3, TNFRSF9, AIF1L, GSTZ1, RPS6KA5, ADORA2A, THSD4, EREG, HERPUD1, MVB12A, HMCN2, IL36RN, GAMT, PLEKHO2, GARIN5A, AKR1C3, NR1D2, AQP9, ZNF425, LAT2, OTUD5, INSYN2A, PHLDB3, PGLS, FBXO25, RFX2, TMCO4, IRF1, SLIT3, VAT1, DHRS3, BRI3, DNPEP, FBXO32, CHCHD10, TMEM38B, NR1D1, DGLUCY, CSTA, MPST, FGF2, NPAS1, SERPINB4, ELF3, LHPP, ASNS, TMEM270, PDK4, LRRC8E, BMP2, DUSP5, MMP1, MGLL, PTX3, TNNI3, ISG20, RAB3B, MOCOS, METRNL, PSMB10, AKR1B1, FOXO1, REEP6, PCK2, INHBA, ITPKA, ALKBH7, PAK6, IRAK2, AKR1C1, ELOVL3, ZNF771, DHRS13, FTL, DDIT4, GSR, FBXO44, BDKRB1, NUDT14, WTAP, CDC34, ACSL1, VPS18, RBM33, SLC17A5, C3AR1, ADCY8, ANKHD1-EIF4EBP3, SLC27A5, SYNGR2, GGTLC1, UBXN6, CDK2AP2, PDPR, FGD3, NAGS, TST, IFT27, SH3BGR, SERPINB7, CCR1, TUSC3, RAB33A, VAC14, TRIM34, MCRIP2, FLCN, CPA4, SCO2, TRPV2, DUSP10, CLIP3, CSNK2A1, TRIB3, SLC2A8, ZNF787, HEBP2, DGAT2, EAF2, PIP4P1, TOM1, SERPINB8, PHGDH, PDE4B, ICAM1, RAB27B, DDIT3, GCNT3, CIMAP3, PRKAB1, NLRP12, GLMP, RILP, PPP1R3C, PLD1, FGF18, CYTH4, ARFIP2, TMEM53, CCDC106, H1-10, TRAPPC6A, FPR1, ELOVL7, TK2, CCT6B, PTGS2, SLC16A6

Column: pgen.1005325.s004.xlsx-Response_Group_Gene_Lists-Unnamed_3
Genes (341): PLCB1, CPT1A, CREBRF, ITPRIP, DPP7, HNRNPUL2, HMOX1, HS2ST1, PRKG1, GALNT3, LCE1A, JAK1, CRYM, ID2, TRIM33, AMPD3, RPS6KA1, HIPK1, IER3, SERPINB2, SKI, CDKAL1, RSPO3, IL36B, CACNA1I, RAX2, CKB, ZNF581, FOXF1, ADGRG1, GDNF, SAT2, PPTC7, NRXN3, NR4A3, GUCA2B, DYRK3, HPS1, NR4A2, LIFR, ARL17B, AHNAK2, MINDY2, DUSP1, ERO1B, CSF3, EIF4B, RYBP, R3HDM2, USP33, TNFAIP2, IL4, IRF7, PER1, XIAP, BCAN, CIART, SLCO4A1, SPIRE1, EIF3A, BIRC3, RNF213, GDF15, GCLC, BMP7, TXLNG, CYSTM1, UBR4, LMO2, SGK1, H2AC19, JUND, DCLK1, CXCL2, RASAL2, HOXA10, CXCL3, PCDH17, SLC11A2, ITGA2, BBC3, PAWR, SPSB3, RNF19B, NEK1, SLC43A3, RNPC3, DMKN, ST3GAL1, ZCWPW1, CCL5, RETREG1, ZKSCAN1, OSER1, MT-ND1, BOD1L1, FAM120A, TNRC18, LRP6, CPEB4, ZBTB8A, IRS2, CAMLG, EYA4, GPX4, GPATCH11, ZNF575, ATP2B1, KRT75, PPIG, GBA1, METTL25B, EME1, FADS1, FNIP2, CHKA, DSE, ATP6V0D2, ORAI1, FYB1, PITPNC1, ARFGEF2, CDV3, MAST4, ATF3, PLK3, SYTL1, IL6, IL6R, BRI3BP, SLAMF7, ACBD5, TCF7, EML4, RGS16, NAMPT, POU5F1, GCNA, VHL, PPM1K, ZNRF3, WHAMM, IRX5, STC2, GNPDA1, ALPK1, PELI2, DAXX, DNAJB5, CD86, HIPK2, SCAMP1, SLC38A2, NEUROG3, TNXB, ZC3H12A, BIN1, ACBD7, BEST4, ZNF467, CSNK1G2, PCGF1, NPTN, FAM117B, TM7SF2, FRMD4A, LPXN, KIR2DL2, KLF2, PNPLA2, MDM2, H2AC7, SLC52A1, WASF2, ASB16, ASH1L, C20orf96, SREBF1, ADAMTS5, CD55, SGSH, PRR7, TFPI2, USP15, CCNO, KLHL21, SLC26A11, APPL1, RFX1, RORA, SLURP1, TGFBR3, POU3F3, NPBWR2, CSTB, CTSD, MAVS, HSP90AA1, TRIM25, ARHGEF2, CNTN2, BORCS6, UBXN4, HIP1, LAX1, IL23A, AMFR, MMP3, ITSN2, KIR3DL1, ETS2, FYRD1, CLGN, SLFN5, IL36G, FDCSP, GOLPH3L, PAMR1, CEACAM20, LGALS3, H2AC20, CIDEB, NRP2, NR4A1, CAMKK1, PGPEP1, SOD2, ZBTB43, PCLO, TRIML2, CCDC174, ZFP36L2, SINHCAF, GEM, HRK, POGZ, WDR45, CBX7, CTSS, NPC2, MMP12, PBRM1, TRIM35, PAX6, CD68, NR0B1, GALNT9, AP3D1, ABCA1, CCSAP, SLC22A4, CHAT, ZNF2, LPP, SASH1, PTPN14, TACC1, PIM3, GAB2, INSIG1, PRKAG2, ACVR2B, KMT2A, NFKBIA, STAG2, PKN2, COX6A2, PPP1R15A, RND3, CRACR2B, AFF3, TULP3, TSLP, H2AC8, MCAT, IL1B, SPINK1, OTUD1, RRAGD, CXCL8, PHIP, PNPLA8, CC2D2B, BAG1, A4GALT, KCNJ2, H2AC1, FTH1, WNT6, LARS1, GSG1, RAB11FIP2, RELT, CALB2, WNK4, ALCAM, H4C4, CASP8, MTRFR, NTRK3, PDP1, JUN, EEIG1, ALDH3B1, TRIM47, CYP2B6, PCSK1N, ATP6V1B2, MCTP1, CEMP1, MEX3D, TBL1XR1, BCL6, OSBPL3, LDAF1, MT-ND3, TBC1D8, SCD, CCL3, ZNF644, GPR84, TBC1D22A, ACAP2, NPC1, SLC25A29, VPS13A, SLX4IP, ANK3, EVA1C, PBLD, TCF25, RASEF, RRAGC, DNAJC3, SEL1L, DDX24, SLC3A2, PLEC, C5orf24, CRTC1, EDN1
